Paper: PMC9377669 (part 8 of 9)
Gene lists read by software from the paper's tables and supplementary files (Rummagene). Names were converted to human gene symbols, whatever the organism studied; row order is not kept.

Column: tx1c00392_si_003.xlsx-Teratogens_only_PS-Unnamed_7; tx1c00392_si_003.xlsx-Teratogens_only_Genes-Unnamed_7
Caption: tx1c00392_si_003.xlsx
Genes (627): PSAT1, PCDH18, PLEKHG3, INHBE, NETO1, ME1, PDE3B, FBN2, ESCO1, ASXL1, HTR7, KAT7, CHD7, CDH11, NTN1, MEIS3, PAX3, CA12, ERVH48-1, PLCH1, S1PR3, CBS, TBCK, EGR1, AKAP13, TNFSF11, DUSP7, TBL1X, GAS2L1, BCOR, ABCG1, PHLDA1, MCOLN3, SLC7A11, ZNF664, CA8, SLC1A5, CEMIP2, LHX4, LRP8, WNT8A, PRKRA, CR2, FAT3, SYNDIG1, PPP1R3B, IGDCC3, UGP2, PIPOX, USP3, MFAP3L, BCL11A, MYB, S100A11, TCHP, SNAI1, PDK1, CCBE1, CITED2, VEGFA, AMOTL1, SH2B3, NDUFC1, PRIMA1, PATJ, MYRIP, CUX1, IL27RA, IFT56, SMARCA2, ATAD2, RETREG2, MEGF8, TSEN15, FBXL13, DACH1, ZCCHC7, HERPUD1, ID3, SLC43A1, OTX2, SMIM14, FGF19, PNPLA8, NIPA1, SOAT1, STK24, ZNF850, GABRA5, PITPNC1, MAFF, LIX1, CEBPB, CCDC92, HNRNPD, CHST7, CD1D, TBC1D9, USF3, TMEM74B, GRIA3, CYP2C8, CBL, GART, NR2C2, FBXL14, ANOS1, PREX1, KLF13, RFESD, LUC7L, PDS5A, CXCL14, PAQR8, KDM6A, IGFBPL1, MORC4, UBAP2L, CD44, NEDD4, DRAXIN, LOC389831, KIF18A, EDNRB, ANO4, LRIG1, STON2, KLF4, KCNMA1, HEATR1, REXO2, TIFA, PCSK1, DLL1, PTGER4, TRIM9, RGS16, OPN3, DUSP10, OSBPL8, PDZRN3, ESCO2, KCNH8, ADCY1, G3BP1, PRKCE, PRTG, SGPP1, BCLAF1, THY1, ETV4, BCHE, NAA30, SOX11, SKAP2, NFE2, AMIGO2, SLC39A14, PPM1A, EPHA4, DDIT3, NFAT5, HEATR3, B3GNT7, LEF1, SIPA1L2, PHLDB2, HHLA1, SLC1A4, DNER, GADD45B, ARRB1, CXCR2, CARD10, HBEGF, CLIC6, VRTN, TAOK1, TTC39B, UNC5A, SFRP2, GDF15, AP3B2, MYC, FGF18, GAS2L3, MFNG, STC2, FOSL1, NFE2L3, MKX, FGFR1, CALCR, SLC7A1, GATA4, RPS6KA2, H1-3, LRRC3B, ZNF341, BRD8, PTK7, AHSP, CABLES1, SOBP, TAFA2, DDX6, PPIA, APCDD1, LRFN5, RASGRP2, CYP11A1, INF2, CD9, SAMD4A, P2RY1, ETV1, RHOB, NANOG, TMEM74, SHISA9, DUSP5, MLLT6, PRICKLE1, KCNA5, SKIC3, ESYT2, CUZD1, EGFLAM, UNC93A, MEGF9, AXIN2, ZSCAN10, TAP2, SHANK3, SFN, ZMAT1, SLCO2A1, RASSF4, EFNB2, ELF1, DIS3L2, MYNN, MBD5, KCNG1, PVALB, ASS1, AFG2B, UQCC3, TET2, TAC1, RPS29, ZFP36L1, ETS1, LDB2, TRMT9B, TRIB3, CBR3, PMAIP1, COL6A1, FRAT2, BLACAT1, TTC9, MEIS2, EFNA2, ZFR, SETD4, ZC3H6, ZNF608, SLITRK5, CNRIP1, RBM5, APOBEC3B, GLTP, PHLDA2, KIF1A, RASL11B, KMT2A, NPAS3, ZMYND8, CIRBP, OTUB2, TMT1A, JDP2, FZD2, ATXN7L1, IL15, NIPBL, RNF19B, POFUT4, TXNIP, YAF2, SALL3, AFF4, VWDE, DUSP4, PTPN14, TRIM36, KCNT2, APELA, MDN1, IFIT1, GDF3, PITX2, THBS2, GRPEL2, SHANK2, PCK2, GABBR2, HPGD, BEND7, BLTP3A, WSB2, OPRK1, PLA2G4C, SLC39A8, GIT2, PTPRZ1, PTCHD1, FGF17, ENTREP1, KIAA1549, TGFA, ZNF397, UBE2QL1, VSNL1, SPRY2, TMTC1, LIMCH1, FAM162A, GSE1, GRB14, ARMC9, MAML3, NIPA2, NPTX2, GEN1, ST6GAL2, CDC27, HK2, SP5, KAZN, ADD2, RAB17, GLI2, FAT4, GADD45G, TNFRSF11B, SPAM1, MICU3, DAB1, GLB1L3, ID2, EPAS1, RNF19A, ASPM, SEPHS1, GPR37, RSPO3, PLAT, GNA13, PHC1, NEURL1B, CLDN1, MBNL3, ASPNAT, LTN1, DLG1, VGLL4, PPP1R14C, PER2, PRKCQ, RAB12, ZNF165, MYCL, SATB2, ZC3HAV1, ATF5, RAB39B, FAM222A, HSF2, CTSB, LIMA1, SHISA2, FOS, HTR1D, MRPL30, FUT1, IER3, CHMP4C, ERCC4, SP8, RORA, ZNF385C, PTCH1, TCF4, KDM7A, VANGL1, CMKLR1, KDR, EIF1, RPS15, TACR1, CDA, RHBDF1, STK4, LMO3, JCAD, ASNS, SOX2, BCL2L11, CEP350, STEAP3, RPAIN, ETV5, ZIC5, GMPR, RAI1, KIF26B, ZNF512B, KRT18, ZFP64, ITGB5, TESMIN, IL17RD, PNMA2, CNTNAP2, PPP1R16B, CPT1A, B3GALT5, TMEM132B, SOCS1, SH3RF3, MAP4, PROX1, FAM167A, NODAL, ATP1A2, LRRC2, CARS1, TGIF1, IDH1, UNC79, PLCD1, SLIT2, WLS, C2orf68, BICD1, MACROH2A2, NR0B1, TSC22D1, FGFBP3, TBX3, PRR14L, NKD1, TAGLN, SLC35G1, SSTR1, ZEB2, GSTT2, HEG1, EOMES, CST1, DAZL, ENPP1, PMEPA1, PCBP2, CTH, LRATD2, SMOC2, STC1, PRRC2C, TNMD, EVA1A, GAD1, PPP2R2B, LZTS1, TNS3, GPR161, ZSWIM5, PAPLN, CNKSR3, AK4, ZFP36L2, ROR1, ETS2, TIMP3, CLDN23, RTKN2, RHOU, RAB18, CADM1, TLL2, NCOA6, MARS2, EIF2AK1, TSC22D3, EIF3C, MAGI3, MACC1, SESN2, KBTBD11, MEX3B, DDX17, TMEM63A, ZNF202, PDP1, RET, MCC, CYS1, ACSL1, CBLN1, PLAGL1, DMXL1, CD48, NIBAN1, KLF3, DLX5, TMEM80, TMEM43, MOCOS, SLC1A1, SRGAP1, FGF21, VAMP8, KDM6B, SP6, CDKN1C, BDKRB2, IL23A, HHEX, ZDHHC14, RPS15A, WNT5B, STOX2, RUBCNL, GSTO1, CLGN, FBXL17, GAL, PCDH10, PDE9A, TTC29, FGF8, HAS2, MAP3K1, PPFIBP1, GRIN2A, DSEL, LCK, HPDL, ADCY2, IL6R, L1TD1, PLCL2, CDC14B, NASP, EPHA2, ABHD17B, GSTT1, HDAC9, PCDH8, CCDC186, SLC6A15, MED31, WDFY3, HCN4, ITPRIP, ERVMER34-1, HOXB7, EPHA7, ATP8B3, LSM11, MEIOC, RHEBL1, IRX1, LRRC17, DIPK2A, PINK1, CHAC1, ABHD12, YPEL1, DCLK1, NOVA1, ARHGAP26, C1orf116, ENC1, KMT2D, IFRD1, STMN2, SH2D3A, GAS1, TBC1D2, H1-2, GNAL, ABCG2, MRPS11, GAS2, JAKMIP1, ADCY5, SOX9, ZIC2, HS3ST3B1, EXOC6, ZNF610, ALDH1L2, SPRED1, COMMD7, MFSD6, PIK3C2A, ZBTB3, GRHL1, SACK1F, CTCFL, DYNC1I1, ATXN2L, FYN, ROR2, SLC9A9, MT1X, JAKMIP2, RBM47, FOXA2, ARHGAP18, WARS1, FADS3, TNFRSF1A, FBLL1

Column: tx1c00392_si_003.xlsx-Teratogens_only_PS-Unnamed_13; tx1c00392_si_003.xlsx-Teratogens_only_Genes-Unnamed_13
Caption: tx1c00392_si_003.xlsx
Genes (1153): EDAR, MXD1, NCKAP1, EEF1D, HLA-DRA, ATP6V1D, F3, CROT, DSEL, TRH, JADE1, NEBL, NLGN4Y, CXCL12, HEATR3, UTF1, PLA2G7, HS3ST3A1, PLK2, MLF1, PLPP3, LSAMP, SQSTM1, PPM1B, NEFH, NEXN, IDO1, POLR3G, BST2, SYT1, PTPRD, CCN1, CXCR2, SLC6A6, FOXK2, TMEM64, RUNX1T1, FOXL2, CAMTA1, RORA, BAG2, APOBEC3G, SLFN12, SAMD4A, KISS1R, PTPRM, FILIP1L, POPDC3, RBM47, GPRIN3, PROCR, GRIA3, ATP1B3, RIOK2, RIMKLB, TNC, AKIRIN2, CNKSR2, DNAJB9, MT1HL1, CCNO, SFRP1, NRG1, KLHL5, CCDC172, WDR44, PLAT, ENPP1, FST, PPP1R3C, HMGCS1, FLNC, LARP7, TMCC3, PRDM1, RPRM, RAB29, CHD2, GPAT3, STYK1, PKN2, COL13A1, ZIC3, HAPLN4, CCDC8, ZNF644, PLA2G2A, P4HB, POLH, CLDN1, GATM, KANSL1L, SHISA3, SPAG1, IFT46, CYP4X1, PROK2, IZUMO2, CAMK2D, NCEH1, E2F5, CYLD, HENMT1, GTSF1, MTUS2, STEAP1, PTBP3, NCAM1, EIF4G3, TRA2B, GCNA, COL1A1, PLAC8, KDM3A, SCN4B, DDX6, ERBB4, DNAJC15, NDNF, PDPN, TM9SF3, PGK1, MEIS2, ZNF652, ZNF770, MAP2, PRELID2, UACA, TNFSF9, SMIM43, ME1, SUSD5, DNAL1, ZNF704, DYNC1I1, ANKRD6, ZNF92, TCEAL7, SMAD6, CALCB, ASCL1, TFG, IFT81, FLT1, SLC2A13, EHMT1, SNAP91, SCUBE3, SERPINE1, HOXB3, SEMA3C, ELF3, PDGFD, TRIM22, RAPGEF5, SYT6, AMER2, CNMD, PABPC4L, TRHDE, NANOG, ICAM1, CBX5, LAMP3, FGFBP3, SOX5, MYC, TMEM117, GREB1L, KCNJ8, CDH1, PCSK5, RNF157, MOBP, LIN7A, M1AP, SCNN1G, SLC25A43, ANPEP, BAZ1B, INPP1, DPP4, WIPF1, RGS4, PAQR9, GNE, AKR1C1, BIK, NR3C1, GRHL1, B3GALNT1, FXR1, SLC38A4, SLC44A1, ISG20, CD44, CLCN4, CHST15, MMP16, BICD1, ANKRD33B, PTGER3, RGMB, LRRFIP1, CR1, ZNF326, NFIA, CASP8, LAMA2, ADGRG6, EXOSC3, KCTD12, NR5A2, PTGIS, ELAVL3, CFAP97, UQCC3, ANK2, GRSF1, LCA5, MYOF, MYF6, MYCN, CTNNA1, NRIP1, CA3, NEFL, EPB41L5, CNTNAP3, STX3, CCDC169, AGPAT3, CXCL6, PCDH7, HDAC9, GPLD1, SSR3, NPTX2, ANKRD12, COL21A1, CHP1, ARGLU1, SEC14L5, ADGRG2, POLR2A, NEK3, MYF5, CYP27C1, BCL11A, CLCN5, PMEL, RPS11, RBM14, RAB37, WDR1, NRP2, PLA2G4A, PTGR3, SLC35G2, SCAMP1, KRT37, MYRFL, ADCY7, ACVR1, NECTIN3, RABGAP1L, RBBP9, CDK1, CDH6, ALCAM, MAGT1, CYBRD1, SERPIND1, PLPP1, COL8A2, NETO2, TSPAN7, HSPB8, SLC24A3, HTRA1, WNT11, ELF4, ZNF345, SQLE, ZEB2, HDC, SPON1, BOLA2, BHLHE40, STOM, CFD, KCNJ2, PAG1, TRIP11, RAB40B, NUP62CL, SKAP2, FAR1, NSG1, NSL1, ADGRG1, COPA, WRNIP1, SPART, ARHGAP35, HCK, IQCH, PROM2, AURKA, JARID2, NID2, FAM111B, MT1H, GLUL, ACTR3, TNFSF11, TXNRD2, SHFL, MECOM, NRXN3, MT1E, CNRIP1, CYTL1, MED18, QPCT, SERPINB6, ABCA1, NFIB, CUL2, DLX6, LAYN, SLC16A7, KIAA1586, LIPG, TTC39A, C3orf70, LGR4, POLDIP3, HS6ST2, PLOD2, PRSS23, NEK7, ZMYM2, CHD9, STOX1, CRABP2, SEPTIN7, NR6A1, DNAJC12, GABBR2, CCBE1, NLGN1, MT1G, MET, NETO1, SLC4A4, CHAF1A, LRATD1, TLE4, LMCD1, EDNRB, LSS, ENAH, CHN2, LNPK, JAM3, DPEP3, CPT1A, ERRFI1, LBH, HAS2, CCSAP, AFDN, RYR3, FAM241A, DOCK11, PLEKHA2, ADORA2B, EXTL3, ARID5B, MCOLN2, PHLDA3, IGFBP6, CSGALNACT1, FLT3, PARD6B, STK31, EPHB1, DNAH9, RANBP2, CSRP1, EYA4, OLFML3, HOXA2, PIM1, CRYBG1, DST, ILDR2, PIPOX, NLRC3, TBC1D32, PCDH18, WDR72, LRRC2, PIP4P2, LNX1, NKTR, RUFY2, IFI16, CPNE8, SLC2A1, DENR, PIEZO1, MCM6, GNA14, UPP1, PLAGL1, ARHGAP29, SDCCAG8, PSPC1, MRS2, MYO5B, PKP2, PLAAT1, GABRB3, NMI, POSTN, PIGX, ZNF718, USP18, ACSL1, MRPS15, MYNN, ZNF70, SYTL2, GRHL3, UBASH3B, NPFFR2, DLK1, GATA2, RPUSD3, SMARCA1, PBX2, MYCT1, CD276, PRTG, VCAN, NEFM, PHACTR2, KLKB1, TCP11L1, CNKSR3, SPP1, ADAMTS18, AKAP7, CHST2, DACT1, AHNAK2, GLT8D2, CHMP4C, PCDHB15, CYP2U1, EPS8L2, EBI3, COL11A1, SLC7A2, NANOS1, SULT1C2, SRXN1, PDE3A, ELAVL2, CCDC57, EMP3, PID1, CCDC18, BID, ALG5, ATP8A2, MSX1, RAB35, GPC4, CADPS, CYP26A1, RASEF, SEPHS2, SREK1, CYB561, SLC30A4, ID1, SOCS3, TSPYL5, NAB1, TDRP, SLC4A11, DAPK1, DIO2, NRXN1, TIMP3, CGNL1, ABCG2, DPPA2, FGD6, ZYG11A, DRC8, RHOU, MAP1LC3C, FNDC5, PIK3C2A, MAP3K5, NKAIN4, SCNN1A, DESI2, FSTL5, AXL, RETREG1, INSIG2, MLKL, HNRNPU, USP27X, SLC10A4, CFLAR, HOXC4, INSM1, LGALS3, TLCD4, DIS3, GDNF, PTK2, TGFB1I1, MACC1, ANKRD37, MAGI2, IL1RAP, PSTPIP2, MPPED2, RIN2, ITIH5, SLC39A14, CCR7, ZDHHC20, WSB1, SYNC, TTLL7, RIPOR2, STAT1, GNAL, ZNF431, CLDN11, ZMAT4, PMP22, SACK1B, PDGFRA, PTCHD1, EGFL6, RFLNB, ZNF268, CCDC15, BMAL1, CPE, SETBP1, TMPRSS11E, ZDBF2, PDLIM3, CFAP95, PALM3, TXN, RBP7, NFS1, TAFA4, CXCR4, BRCA2, EHHADH, ETNK1, HMOX1, CDH8, PTAR1, TNFRSF11A, LPAR1, ATP6V0A4, DTNA, RPL27A, LGALS8, ZNF638, NCAN, FBXO3, SERPINB9, GPR143, PLXNC1, MAP2K6, PDSS2, ARSL, GLB1L3, DPYSL3, SLC41A2, DCAF12L1, SLC35F6, MAFB, CYB5B, RNASEL, HECTD1, PHF19, GSN, FOXB1, EFHD1, HOXA3, MSX2, NCOA1, TAF15, SERTM1, GNG12, HOXA1, PTX3, MT1X, ACAP2, ZFHX3, CACNA2D1, BORCS8, SLC4A8, APOBEC3B, UTRN, TNIK, MAPKAPK2, GUCA1A, ITGA9, SYNE2, ENO2, FABP7, TIFA, CHRNA9, MDM2, CBR1, CCNK, TM6SF1, RERG, L1CAM, ECT2, TFPI, RBM20, PARM1, ZNF449, PLPPR4, PANK2, ARRDC3, ZNF667, CDYL2, TNFRSF19, YBX3, RARG, C1orf210, SPECC1, BCL6, GABRA5, PDZRN3, ANXA4, TMED5, AFF3, TRIM2, ITGAM, CFAP300, PRKAA2, SPINK2, GIGYF2, PLLP, AKAP12, HOXA5, ZFPM2, ITM2A, CADM2, PRICKLE1, LINGO1, TSPAN2, SLC7A11, PPP2CA, EIF3F, HDGFL3, STMN2, EEF1A2, CPNE2, HEY1, PALLD, OLA1, REL, SFN, RHOB, VMA21, DAB1, LCK, AKT2, PYY, NODAL, MAOB, ITFG1, SV2C, MN1, SPAG6, ZNF311, TSHZ1, SMIM24, ANO4, HUNK, CRYBA4, CA2, FAM110B, SLCO4C1, LARP4B, IKBIP, DACH1, CR2, HTR3A, MT1F, CDK6, SLC40A1, MRGPRF, TFPI2, PTN, CACUL1, MTERF1, RAB3B, GPM6A, SLC25A27, SLC25A13, RGMA, ZBTB10, ST6GALNAC5, NAV3, SGK1, TET1, GOLIM4, NUP133, ST6GAL1, CNN3, HPGD, ST8SIA1, ZDHHC21, KCND2, ABCG1, FA2H, TMEM108, MAPK1, ADA, LDB2, PIK3CB, LGALS1, NUP160, GTPBP8, TOX3, DYNC1I2, GDF15, MGARP, ZNF682, ANKLE1, PLCL2, NAALAD2, FOXP2, TMEM163, RNF207, LHX8, TRIM24, GGA2, IKZF2, LIMCH1, SHE, PLXDC2, KAT6A, MEIS1, FCF1, SLC7A1, LZTS1, SLC19A3, RRAGD, DNER, LYPD1, SCIN, GPR176, MCL1, CLIC6, HNF1B, NAPEPLD, TMEFF2, C18orf54, AREG, GADD45A, NOVA2, UGGT2, NPY2R, EIF5B, RAC1, SLC47A1, ZNF616, MYEF2, NMU, ZNF655, CPM, FHDC1, GADD45B, TESC, PRRT3, TK2, FRY, RUNDC3B, FLRT3, TCF7L2, C7, RAB3IP, RPL38, FILIP1, ETS1, FZD10, PAQR5, CNN1, HESX1, SOAT1, SLC30A1, NUP43, SPAM1, SCG5, LRCH2, PAWR, DHRS7, DNAH11, CGAS, AJUBA, PRKCB, DEPTOR, CXCL5, IRX1, HPSE, PMS1, WDHD1, ELOVL2, CYP2S1, SMAD9, LINGO2, LARP1B, TCEAL2, CCN3, BRAF, SLCO3A1, OGT, SLC1A2, EML1, ZDHHC15, KLHL29, GBX2, MTPN, MITF, BMP2K, MCM3AP, FAM13C, ARHGAP24, ARHGAP5, BNC2, ID4, CEBPD, LSM4, SELENOP, CFAP46, RGS5, PAX3, PDE10A, TBX3, FBXL13, CERS6, DTX3L, HOXD4, DPPA5, SUCLG2, CNR1, ALDH1A1, ACVR1B, KCNK1, ZNF503, SLC18A2, GULP1, ELK3, MCAM, RALGPS2, SLC27A6, ARHGEF6, STXBP6, LAMP5, PLAU, NAA30, TCEA3, KLHL4, SLITRK4, FOXP1, THOC7, APBA1, BROX, UTP18, RNF125, LIFR, ELAVL1, SERPINB1, EMC7, XK, DOCK2, ALOX5, SPAG9, GFRA1, GSTO2, NCR3LG1, KLF5, SASH1, CELF4, FUT9, CDX1, GPR155, DNAJC3, DDX25, TM4SF1, COL5A2, FAS, TPBG, FXYD6, VAPA, GPR83, CALCA, DDIT4L, DHRS3, NPY, CCNA1, TMEM170B, PSMA5, PTH1R, KITLG, TGFBR3, SORCS3, FBXO22, RAI14, LMO2, ZNF385C, HTR1D, HOXB2, RSRC1, VEPH1, RNF182, SFPQ, UTP23, PRDM5, CASP7, FGFR2, TIE1, NMNAT2, LRMDA, WNT8A, RFTN1, SAMHD1, EPSTI1, TPP2, ZNF117, AFAP1L2, DUSP9, ZNF135, SERPINE2, DMD, COMMD7, GLI3, TMEM54, CASZ1, NEUROG2, TMEM150C, GUCY1B1, EDIL3, KIF26B, TCAF1, HOXB1, DCX, UNC5B, RARB, CENPF, ST3GAL6, ARL4A, CD24, MCM4, GNG4, CTHRC1, SLC16A10, TNFRSF12A, FGF2, SULF2, TMT1A, FGD5, WAPL, C6orf141, RXYLT1, ADM, JUN, SLITRK5, TES, SHISA6, ST6GAL2, WDR54, FAM76B, GDAP1, ITPRIPL2, CPEB2, SKIDA1, CNTN1, CHRM3, RBMS3, COX7B, PPP2R3A, TFAP2C, KDELR3, GAP43, NRP1, GNG11, DLL3, RIT2, DDAH1, STEAP1B, KRT19, KCTD16, GSTT2, TCEAL3, HES4, NTN4, CALHM6, CR1L, ISL1, ZNF703, FBLN2, BHMT, TENT5A, UNC5A, VEZT, NSMAF, NPHP4, USP45, PLCG2, RTN1, CAV1, PITPNC1, SOX3, AQP3, ADSS2, F12, MED14, DIRAS3, SCD, PPP2R2B, ZNF75D, TEX15, FSD1L, RANBP1, FGF19, RGS7, MAN1A1, MAML2, CLMP, DRAXIN, CITED2, ID2, IREB2, ANXA1, VPS13A, MBNL3, WIF1, IL12RB2, AP5M1, RPL37A, AHNAK, CEP83, APLP2, RFX4, VDAC3, CA4, MXRA5, GABRA1, PHLDA1, CAVIN3, CHST9, SYNGR1, NPNT, HELLS, TNFAIP2, KLF4, EFNA5, FABP3, PCOLCE2, TMEM178A, TNFSF13B, TMEM259, MESP1, CLU, KRT38, NEGR1, KLHL14, PRDM14, PTPN12, DLG1, SNCA, RHEB, LZTFL1, PCDH19, TMEM37, HOXD1, PIK3C3, H2AC14, FOS, CLYBL, ARHGAP28, PDLIM1, CTNNA2, AKR1C3, NPL, QKI, IGFBP7, PRNP, BOD1L1, RASGRP2, PDGFA, COL6A1, SYNPR, PLAC1, PPP1R17, TNMD, ROR1, TAS2R14, BAMBI, FOSL1, PHLDA2, NRK, CAV2, MT2A, NRCAM, ATP8B3, ELOVL7, GPATCH2L, SEC14L1, CAVIN1, QNG1, FRZB, TPR, GEM, NF2, SLC35A3, MAP7D2, SCD5, NAP1L5, NFAT5, CAPN6, CSNK2A1, PGCKA1, HMCN1, AXIN2, PLEKHG4, CRTAC1, B3GALT1, RARA, UNC93A

Column: tx1c00392_si_003.xlsx-Teratogens_only_PS-Unnamed_19; tx1c00392_si_003.xlsx-Teratogens_only_Genes-Unnamed_19
Caption: tx1c00392_si_003.xlsx
Genes (2094): CD200, CTHRC1, SLC9B2, ECPAS, IGFBP7, JAKMIP2, ATXN7L1, REL, SERPINI1, SQSTM1, FYTTD1, SEMG1, SHFL, RAB3IP, LBH, MEIS1, GLUL, GRAMD1C, ASCC3, RGMA, USP47, BCAS4, RGMB, PMAIP1, AKAP9, ADCY9, ZNF738, MACROH2A2, CDH13, PTK2, PLEKHH2, KDM3A, TNS3, IDO1, KIF23, COX7B, CNOT7, KCNMA1, NETO1, VPS13C, PKP2, POLR2A, NRXN1, ZSCAN10, ZDHHC20, EBF3, OLFML3, RERG, TRIM38, EPPK1, SHE, ZBTB10, IER5, EXOC5, ZNF70, BST2, PPP2CA, ZNF326, DCAF10, KIF6, GATA6, UST, SLC2A6, CAMK4, ZNF667, ERCC6L2, DDX43, CARNMT1, MESP1, THY1, CSPG5, GALNT10, ARHGAP28, PPP1R16B, MAN1A1, GRB10, AP5M1, NSL1, CEMIP2, MYRIP, CAV1, PNISR, MED18, RHOBTB3, SLITRK5, TSHZ1, INTS6L, ZNF254, IGFBP3, HPCAL4, EDIL3, SPAM1, RC3H2, SYT17, MSX2, PHACTR2, GNAI1, FBLIM1, SLC18A2, PAQR5, PSPH, P4HA2, ELF3, EIF4G1, TAP2, PLEKHA8, MPP1, DUSP2, POSTN, PIPOX, GOLGA8N, FAM171B, ZCCHC12, CDH6, NADK2, VEZT, HCN4, APOBEC3B, MAL, GTF2I, KLHL14, MAPKAPK2, RNASE6, WLS, HECTD2, WDR76, TPPP3, CDC42BPA, CEP19, FAS, ZNF141, STAMBPL1, AJAP1, RPS6KA2, WIPF1, ODAD4, COMMD8, GNG11, AKR1C2, ITGA9, NTN1, RUNX1T1, HACD4, PDZRN3, CYRIB, DAB2, DCLK1, FUT4, ACVR1B, BIK, CPT1A, RBM14, ZMAT4, CYS1, AK4, DOCK3, TDRD3, B3GALT5, PCP4L1, PIGX, NAALAD2, ALOX5, ZBED3, MLF1, EMSY, QKI, MET, FLT1, STRIT1, MAP2K6, PLOD2, CXCR4, ZNF165, BMP2K, SPAG9, OPRK1, TRIM44, CPEB2, RANBP2, LOC728392, PROCR, MMP2, SULF2, EYA4, EPHA2, UBE2W, KLHDC7A, ZNF654, CXCL12, PRRX1, S1PR3, PHLDB2, POFUT4, ESRP1, NTM, SYNPO2, BBS9, ARHGAP29, USP34, ETS1, RIN2, PIDD1, TFPI, EDNRA, GAS2L1, TCP11L1, TOP3A, SERPINE1, CERS6, GRIA3, ZNF334, GALK2, C6orf132, ACSL1, PIEZO1, CYB561, MSRB3, ABHD5, IFT70A, THSD4, GULP1, SH3GL2, CLGN, ATP6V1D, MITF, ANKRD6, RAB27B, LIN7A, CMBL, GRK4, SEPTIN7, PEA15, LIMA1, OPN3, CCDC172, LRP8, PDE3B, CYP2R1, SORD, HSPA4L, SUGT1, LGALS3, ZNF385C, SCARB2, EFS, MKLN1, PAG1, SORCS1, SPAG1, TRIM36, PXN, SNCA, FGF19, MYB, WDR1, MDFIC, ZNF292, DKK3, FZD1, STK17B, SGPP1, FERMT1, DIS3L2, CHST9, ARRB1, BAZ2B, N4BP2L1, SDC1, SLC16A7, SYT1, MCM6, CRISPLD1, CA2, CSTF3, PAK1, DHFR, COL1A2, KLF10, FGD6, PLCG2, NECTIN3, GDAP1, STK17A, CENPV, RASSF10, AXIN2, SESN2, FRAT2, SLCO5A1, COL6A1, ZNF430, CLDN7, RALGAPA2, CAVIN1, PTAR1, LIFR, FRMD3, B3GALT1, KRT18, GSTT2, ATP1A2, SFRP2, HOXC4, COMMD3, PHGDH, CHAC1, MIS18BP1, GPR137C, SLC25A43, DHCR24, NRP1, BAALC, NEXN, THEM6, NKX1-1, BAG1, RUNDC3B, RGS5, ELAVL3, RNF6, P2RX5, ASAP1, GBX2, ARG2, ZNF90, ONECUT2, CKAP2L, LPCAT2, PRKCA, SOX9, BICC1, BTG2, CCK, CEP135, GNA13, FGFR1OP2, CLDN23, ZIC1, PPP2R2B, BCOR, PRKCB, NFASC, EGLN3, CCDC18, PYY, VEGFA, ENC1, BMP7, FXYD7, TM6SF1, FMNL3, PIAS2, PKDCC, GABRQ, PPP1R16A, NIPBL, TANC2, GLI3, PCDH10, DCC, ELOVL7, PDZD2, MGAT4A, RASGRP1, HOXB2, ANKLE1, TRIL, ABCA1, GNE, IER3, KLHL28, MTUS1, TNMD, SMC5, SCAMP1, ADAM23, CYP4X1, ITGB5, KMT2A, MTUS2, FRMD4B, NPY2R, SLC13A5, DEPTOR, HOXB1, SH3BP5, GGACT, RAB31, GRP, ALDH1L2, DPP4, EIF1, LARP6, BMP6, LLPH, REEP6, MAPT, MSL1, TSC22D3, RALYL, PRKD1, PCDH17, TTC39B, ST3GAL6, UNC93A, BLTP3A, DUSP3, CABLES1, PTBP3, RAI2, EEF1AKMT2, SREK1IP1, CEP78, MYOF, GNG4, ALPL, RFLNB, PDE3A, ASPM, RETREG1, CYP2S1, ERRFI1, ZC3H14, LEF1, JAKMIP1, PSEN2, LDB2, CDK6, PTGER4, RGS2, SLC4A11, ADGRG1, AFAP1L2, LYRM7, DNAJA4, NR3C2, FOXH1, FCF1, ISL2, EXTL3, GCNA, ARX, SPEF2, COMMD7, SCD, SCN1A, TMEM74B, ME1, ZNF33A, ATXN1, ZNF519, RARRES2, OSBPL6, PBX1, NR1D2, TEX15, NFS1, C5orf24, MTMR6, PHLDA3, UGGT2, OTUB2, SMIM14, SCUBE3, DEPDC1, RGCC, CALB2, ZBTB24, ENY2, PLEKHG4, LFNG, VGLL4, UTP23, E2F8, FAT4, SLC4A4, PTGS1, DTNA, MATR3, PCBP2, LMCD1, LCOR, TSPAN7, LHX8, COPA, SLITRK4, LMNA, SSBP1, TMEM108, ARID4A, STK32B, SLC9A7, POLI, MYBL1, CENPE, PDK1, RUFY2, GRIN2A, ARHGAP18, BCLAF1, SLC30A4, TRAF4, LRMDA, ACCS, ANKRD12, DPPA4, TIMP3, CRTAC1, CASP8AP2, DEPDC7, PPARGC1A, HSP90B1, REST, TRIM2, SACK1B, VANGL1, VCAN, NEFL, FAM3C, TRPA1, SLC38A4, TLCD4, JAM3, TTYH2, AP1S3, IL15, ELAVL1, STEAP1B, DR1, MN1, GANC, LIG4, CTH, GRAMD2B, TACSTD2, MEIOC, DST, RTN1, SIPA1L2, SSR3, OLA1, CHD2, MYD88, FAM110B, NBEAL1, RAB38, ATP2B1, FNDC1, SP5, BOLA2, PARD6B, COL1A1, APBA1, ATP8B1, STAT4, CHN2, AJUBA, NPTXR, GREB1L, C2orf69, LGALS8, LRATD1, RAB39B, GPRIN3, FSTL5, ANKEF1, SDR16C5, TRIB1, PDE9A, PENK, KBTBD11, GATM, NEDD4, PPP2R1B, AP3B1, MECOM, PLA2G7, SNTB1, FAM162B, FGFR2, NANOS1, SLC25A21, PEG10, WNT5B, KRT19, CAMK2D, ZNF678, CDH7, STOM, PXK, CPE, FZD2, THOC2, KANSL1L, ANOS1, ENDOD1, BRWD1, IL17RB, NCOA6, TMEM54, SV2C, PELI1, ATP8B3, RARG, IDS, PPP1R3C, ARID5B, SLC1A1, PHLDA1, RIMS3, CENPF, WNT11, CCDC167, NEFH, KRT8, COL11A1, LARP7, RIOX2, P4HB, TENT5A, REEP3, GOLIM4, SETD4, CACNA2D1, FGF18, SOWAHA, U2SURP, CAV2, HDGFL3, BMP2, FBXO22, RBM11, UPP1, TNFRSF19, ITPRIPL2, PRSS8, NABP1, ZNF431, IFRD1, SLC35A3, LCA5, STON2, HOMER2, SIRT4, KCTD16, CALHM6, UAP1L1, ZNF345, ROBO1, DRC11, EXOC6, TMCC3, CEBPG, RBP7, MAOB, RASSF4, GLB1L3, PLCXD2, CITED2, UBE3C, PDGFRA, TMEFF2, BMPR2, ARHGAP24, KCNJ4, MBNL2, PCSK1, CCNK, HMGCLL1, DYNC1I1, NMNAT2, ROR1, SQLE, IL1R1, TCEAL7, PSTPIP2, GAP43, TTLL6, BDH2, PHF20L1, TM2D1, MCOLN3, NQO1, BCHE, C18orf54, CHP2, PDE2A, SLC30A1, DNAH9, ELL2, SLC4A8, PTX3, SCYL2, ABCB1, ID4, HMOX1, MPV17L, SLC25A27, HHLA1, BCAT1, TNFRSF10D, SUSD4, FERMT2, PHF3, FIGN, C6orf120, CORO2A, PLAAT3, DGKK, COXFA4L3, FOS, CSTA, SCRN3, BACH2, GFPT2, SASH1, TESMIN, NLGN1, GXYLT1, MMP14, SENP6, NKTR, ZNF197, C2orf80, NDRG4, ADAMTS3, NAMPT, NR2C2, EXOSC3, EVA1A, COL14A1, PDLIM5, FLT3, IQCH, RSF1, QPCT, TLL2, FOXK2, CEBPZOS, SMAD9, ZHX2, C1orf116, CLU, SNAP25, UBASH3B, BOD1L1, ZEB2, PCDH7, ST6GALNAC3, OGFRL1, MYADM, TMEM255A, ST8SIA5, TUBE1, MMP16, ELAVL2, TSLP, CBR4, XPR1, AGTR1, MAML2, LNPEP, TDO2, TRIP6, PAQR9, GRK5, SLC39A14, NAP1L5, RORB, SNX5, THAP6, GSE1, MFN2, CDYL2, ALKBH2, HSPA12A, NHSL1, TBL1Y, FGF8, POU4F1, TMEM37, MDN1, ZC3HAV1, ANPEP, MAP3K5, ZIC3, GLTP, CCN3, FBXO15, PGF, PLEKHA2, C1orf52, AHR, GPC6, GADD45A, B3GALNT2, RBFOX1, FXYD6, WDR44, ZNF75D, NREP, IKBKB, PPID, HECTD1, SEPHS2, STEAP1, TMEM51, CHST7, ALDH1A1, WARS1, LMO3, EDEM3, KLHL24, DNAL1, EEA1, SMCHD1, TMTC1, SFRP1, PNMA6A, PRKAA2, SLC7A11, MCAM, LRATD2, DLX6, CLCN5, ZFY, GSN, GLS, ZGRF1, RAB40B, SVIP, SLC38A5, KIF18A, CCDC15, GPR176, GAS2, STX7, FLRT3, NAV3, RSRC1, CTNNA1, CNKSR3, XK, MTRES1, CAND1, SF1, MOBP, TMT1A, DUSP4, NR3C1, SOCS2, LSM8, MYEF2, HDGF, PLSCR4, SLC6A15, FGD5, CLIP4, HLA-DPA1, BTNL9, CHST2, KLHL5, HUNK, GTF3C6, ZCCHC10, SNCAIP, SLC39A8, DNER, PER3, BICD1, SFXN2, PET100, CLMP, ANKRD36B, SLC52A1, FLVCR2, TBCK, WDR72, HES1, CEBPD, SEC14L5, RRP12, GPR83, CARS1, MAGI2, HLTF, HCK, NEB, CGNL1, ETFDH, FRMD6, GNA14, HS6ST2, CPXM2, BPTF, C3orf70, PTPRM, EFHD1, FLVCR1, GNG2, PAX5, MBLAC2, DACH1, SLC25A44, TBC1D22B, JAZF1, ERBB3, HEXIM1, GTSF1, USP37, CHST4, DZIP3, DOK5, TGFBR1, TOX2, RNASE1, ZDHHC21, GALNT16, IER2, NRG3, DMXL1, UNC5CL, STK24, DDX6, NAA30, B3GNT7, WIPI2, CARD10, GPR180, CASZ1, CALN1, G2E3, TRIB2, SP8, EPHA4, PMEPA1, CHP1, TLE4, PTPRZ1, ABHD6, PER2, CRYBA4, C1QTNF12, HPDL, ENO2, SKIDA1, TAFA2, SAMD5, SAMHD1, EBP, CCNO, MAGEA4, KISS1R, CNTNAP2, NFAT5, MICU3, SEMA5A, PGCKA1, CSRP1, DNAH14, DPEP3, HEATR3, QSER1, DNAJC12, CLDN11, L1TD1, ITGA4, IRF6, EBF1, CPM, RADX, AP3B2, MSI2, UFC1, MALL, UNK, C7, PLXDC2, CC2D2A, FAM53B, MAP3K20, LRPAP1, ASGR1, PBX2, MOB1B, FXR1, HAS2, CTXN3, SH2D3A, FBN2, B2M, CFD, RNF128, PANK1, GOLT1A, LHFPL6, PLAAT1, NRP2, NPNT, GARS1, ID3, ZBTB3, HTRA1, ADCY5, GALNT18, RIF1, CPEB1, SLC28A2, ITFG1, TRMT9B, GRHL1, FOXP2, MACROD2, FAT3, SEPTIN4, ANKRD29, DLC1, CEP83, OPTN, AMDHD1, GABRA1, ETV4, CNRIP1, CRYM, ESRRG, BRCA2, CLDN1, KCNA5, SESTD1, MXD1, NR5A2, PPM1E, CELF4, POPDC3, FZD7, CLMN, ETV5, APOBEC3G, CNTN1, HTR7, TPM4, PTP4A1, SERTM1, CCND2, MAP9, ZNF385B, RBMS3, ARHGAP36, APOOL, CASP7, TUBGCP3, ZNF521, MDM4, SLC40A1, SMC1A, RNFT1, ZMYM2, NFIA, LRRC75A, KDM1B, LPAR3, CSF1, HNRNPU, DIAPH2, LRP2, ATP6V0A4, STAT1, ADD2, POLR2L, SOCS3, SERPINB6, STAU2, FBXO2, EIF4EBP1, NUP43, PRRT3, SCN4B, ACTR3, NANOG, SRRM2, MAGEB2, GATA5, MT1H, CLSTN2, PTBP2, COL12A1, PREX1, ABCG2, ANKRD50, ZNF91, COG3, ADGRG2, KCTD12, CCDC57, IFT56, ETNPPL, TFAP2C, GPX8, TPR, SLC46A3, CDX2, ATOSA, ZDHHC15, ADAM9, IGSF11, SATB1, PRKAB2, PLA2G4C, NIN, GPT2, L1CAM, ERO1B, MARVELD1, FST, CPSF6, PALLD, ABCG1, C8orf88, NMU, OCIAD2, GPATCH2, CACUL1, KYNU, NCOA1, AXL, MYLIP, TMEM231, GFRA1, ZDHHC14, NGEF, ALDH1A3, RHBDF1, SEPHS1, CLTRN, AQP3, FBXL4, NUP62CL, NCAM1, CA8, PLAC1, RAPGEF5, CLIP1, ACTA2, RET, CCDC92, KMT2E, DLK1, BRAF, EIF3F, LARP1B, TPM3, CALCB, MAGEA11, PREX2, WNT2B, MYCN, SLC44A1, PRSS23, TP53, TRIM8, ATAD2, TMEM106C, NID2, GRB14, EVI5, NRK, SLC16A10, DYNC1I2, EFNB2, FOXP1, ST6GAL1, SCIN, BORCS8, GPM6A, HENMT1, LPAR1, RND3, HOXA2, SPON1, CDKL2, NCAN, TFDP2, PIK3C3, ZNF770, YAF2, EPHA6, NPL, CYP2C8, ENPP1, COL13A1, HSF2, TMEM268, SMURF2, FBXL13, STMN3, LGR4, SPP1, ATP2A3, TNFRSF10B, HSPA2, MAP2, MORC4, ZNF655, FAM133A, KCNH8, POPDC1, SLC7A1, TENM1, RAB12, ENPP2, FER, ZNF616, LAMA2, UCP2, RBM47, ULBP1, MFNG, ILF3, CTBS, TBC1D2, PLEKHG3, NRGN, ARHGAP5, HERPUD1, ADGRL3, ATP8A2, CHRNA9, HEY1, HERC4, PDGFD, OSMR, PABPC1L, C3, TTC39A, CRYBG3, GARIN5A, GHR, ANP32E, GLT8D2, GEN1, SLIT2, EML1, FABP3, SHMT2, NRIP1, HINT3, HUWE1, GPR143, PPP1R17, ADCY1, ZNF697, CXCL3, BAMBI, UACA, CXADR, CCDC88A, SMC6, TCEA3, STX16, IL1RAP, RBL1, BNC2, TSPYL5, LZTFL1, FOXG1, ACAT2, LHX6, TMOD2, EPHB1, SNAI2, IRAK1, SLC19A3, KAZN, ITM2A, SCNN1A, TNFRSF10A, PDGFA, CLIC6, F3, ELOVL2, CSNK1A1, RNASEL, SMARCA2, MAEL, LNPK, POLK, PRNP, FIP1L1, MAP4K5, PIM1, PRIMA1, CDT1, ST6GALNAC5, EIF3H, ZNF124, ACTG2, HEY2, IRS4, CBR3, PGAP1, PDE5A, FHDC1, NRCAM, SERPIND1, TMEM259, CILP2, GJA3, CKLF, SHISA6, IFT80, CFAP95, ELL, KLHL29, YOD1, KPNA5, EIF4G3, PLAGL1, ARL4A, MAP4, CAD, SETBP1, ZNF711, CDC50A, STC2, EPHA3, SMTNL2, TMEM33, COL21A1, UBE2D3, MCL1, AREG, TNFRSF11A, PTGR3, ITGAM, PABPC4L, SARS1, CXCL5, MTM1, SMKR1, SERPINA5, DPYSL4, SCN9A, DDX25, CNR1, KCNJ8, POU3F2, CYP26A1, SNAI1, TMEM185B, SKIC3, FUT1, NRTN, TGIF1, PMP22, SMAD3, CYLD, BBS7, THSD7A, ASS1, DDX11, BROX, YTHDC1, USP25, CCR7, PCK2, NCR3LG1, TMEM150C, PROM1, PPP1R3B, SLC38A1, COL5A2, NAV1, ADCYAP1R1, PLAU, JCAD, CRABP2, QDPR, PRRG1, KIF26B, STAG2, DIDO1, SLC7A3, SACK1F, PPP1R14C, RCN1, PCSK5, SFN, SEC62, USP45, AFAP1L1, CRIP2, WDHD1, DDAH1, ZNF280B, CSRNP3, NBPF1, PADI3, ILDR2, ERBB4, CREG1, HBEGF, ETV1, PRP4K, ICAM1, ITPR1, MICB, WSB2, NEK7, STON1, MOCOS, ST8SIA4, SIKE1, RASEF, RXYLT1, AFF3, IL6R, CCL26, RNF175, SLC35G2, NEK3, TACC1, CHRM3, GABRB3, CIP2A, KRT38, NPEPL1, CD24, TRDMT1, INPP1, SPATA4, WDFY3, ERI1, PDPN, STK31, RNF207, NAT2, FAM184A, SMC2, ETS2, ZNF675, CD109, CYP26B1, TPP2, MATCAP2, MFSD2A, ZNF512B, COQ3, RNF157, PLXNC1, MBNL1, GSTO1, CCNE2, WSB1, CPNE8, PDE10A, ZFP3, THAP2, FOXN2, SCD5, LPIN1, MYH7B, HMGN5, KITLG, PHC1, TBL1X, FAM219B, ADCY7, KANK4, PTK7, CFAP46, TIFA, PTPRE, SPRYD7, CACNA1E, BAHCC1, API5, IKZF2, LINGO2, FRAS1, DIS3, MRO, HLA-DQB1, TSEN15, SOX5, INPP5D, PID1, GBA3, CEP126, PPP1R9A, SNRNP48, RPGRIP1L, MXRA5, ZNF311, SLC16A14, USP27X, SHISA9, MRGPRF, SDC2, VPS13A, PCM1, ZNF341, CALCA, MCM3AP, TCL1A, RARB, TFPI2, SHANK2, MCM9, TGFB1I1, SACS, SLC9A9, CD1D, TMEM80, FZD5, ATRX, WDR54, SLC5A3, AHNAK2, B3GAT2, ATP10D, PCDHB15, MT1E, SEMA6D, GAS1, SMC3, PREPL, TET2, C5orf58, ARMC9, NECTIN4, SNX9, FMN2, SUSD5, BHLHE41, TPM1, B3GALNT1, TRH, DENND4A, BRIP1, VAPA, GNAL, BLACAT1, PRTG, SH2B3, NKD1, ECT2, RAB17, CRACDL, RPS6KA5, PHTF2, TNIK, CA3, RNF19B, HDHD5, SCG5, TCF4, DOCK11, DAW1, PPP2R2C, CDCA7, PLPP4, PLD5, BAG2, GPAT3, SLC8A1, FGF21, TES, SLCO4C1, TTC29, FAM241A, KLF3, TMEM64, MT1HL1, DAPK1, LACC1, ITGB8, AGPS, EPAS1, KCTD15, TNFSF11, PAPSS2, KCNE3, RCN3, ZNF148, RASGRP2, INSIG2, PLCD1, ABLIM3, PLD1, NR0B1, MAP3K1, LSS, FAR1, TRMT10A, TNFRSF1B, PAPPA, LCK, ISL1, BEX5, COL25A1, ADAMTS19, FBLN2, MTSS1, MLLT3, POLDIP3, CPED1, SULT1C2, DDIT4L, CPEB4, DUSP10, RRP15, NT5E, PTPN12, RGS7, NRDC, CNN1, HK2, RHOU, COCH, NEUROG2, SDCBP, IFI16, MVK, LHX4, ZFAND2A, BEND4, CNTNAP3, PNLIPRP2, FOXC1, HLA-DRA, CDC42EP3, SLC2A13, CASK, MRAP2, DHRS2, DCAF12L1, PRELID2, CDH8, HERC5, CBS, IGF2BP1, SPAG6, KRAS, PLEKHA1, ARL6, CFAP300, PRDM1, PRRG4, ANKRD33B, POU3F3, RPRM, HIBCH, RABGAP1L, SLITRK6, ASNS, KIF1A, DUSP9, UNC79, LZTS1, PTPN11, KCNJ2, ACSL3, NPY1R, KDM6A, ENPP5, ADAMTS2, SLC1A4, TENT5B, CCDC68, NSMAF, MAPKAP1, SOAT1, RBPMS, VGLL3, LDLR, DPPA5, ZNF644, PTGER3, INSM1, LCAT, PIWIL2, SPMIP9, EML6, TMEM178A, TMED5, ATXN2L, TCF7L2, SLC41A2, REEP1, SMIM10L2A, HYCC2, GUCA1A, LANCL2, ARL6IP5, CCDC186, DUSP5, SGPP2, NELL1, INF2, NF2, GRTP1, ALKAL2, GIGYF2, PATZ1, HEYL, TRIM9, CPNE4, CRISPLD2, MYC, N4BP2, DLX2, NEURL1B, PBLD, COQ8A, DHRS3, TRIP11, RAP1GDS1, PCDH9, PABIR1, FRY, TDRD12, CHST15, SMIM24, POLH, TMEM163, ENTREP1, NKX3-1, CD44, AGPAT3, TXNIP, CUL2, ASTN2, ARRDC3, ACLY, MACC1, ITIH5, LRFN5, JDP2, HTR1D, LPAR4, KATNBL1, CORO1A, VAV3, PIK3C2A, PPP2R3A, MFSD6, CCDC69, CASD1, EZR, CTSV, EPS8L2, CHMP4C, USP9X, ELOVL6, CGAS, FLNC, TMEM63A, PRUNE2, S100A11, CAMSAP2, CUL4A, EFHC2, FOSL1, KAT7, PLAT, IRF8, RHBDD1, STOX1, IRX3, ZNF449, SH3RF3, ZNF420, ADRB2, ZSCAN23, ABAT, ASPNAT, PIP4P2, ADGRV1, IL27RA, RTP1, CAPS2, CTNNA2, CCBE1, SPATA18, HNF1B, BBS12, GABRA5, ADCY2, CALHM5, TENT5C, AGMAT, UNC5A, SESN3, FHL2, DNM3, PEX5L, GABBR1, STEAP3, HRK, PPM1A, FGD4, NTS, GNB4, DCX, RASSF8, SLC2A10, INSC, ZNF829, ZFPM2, BRD7, SMOX, IGDCC3, BHMT, DACT1, BID, TNRC18, SOX3, NPY, GARIN1B, HPSE, PPP4R4, SCNN1G, GALNT14, ZFHX3, ZCCHC7, SPAG7, KCNE1, TMEM67, SNAPC3, SLC39A6, NEGR1, GSC, GRPEL2, NDNF, TMF1, DAAM1, ZNF827, TESC, LRCH2, STMN2, ACVR1C, SLCO4A1, SERPINB3, EHMT1, GUCY1B1, S1PR5, ST8SIA1, NODAL, FAM149A, CLN5, TSPAN2, NRG1, STOX2, PWWP3B, GATA2, SKAP2, IFT46, CBR1, GRHL2, LRIG2, POC5, MEIS3, CREBRF, SHTN1, PABPC5, CACHD1, SMIM8, RFX4, DTX3L, PRKAR2B, ARID2, FRZB, GSDME, NFE2L3, CDH2, ID2, MAOA, MAF, VPS53, FKBP5, ERVMER34-1, PDLIM1, CCNA1, AARS1, CA4, RO60, PTCHD1, ZNF114, TNFRSF10C, RASIP1, ASMTL, JADE2, REPS2, GATA4, TPD52L1, ZNF136, DGAT2, MEF2C, SLC27A2, CHRNA3, SYNE2, TUBD1, SPRY2, PLPPR4, MT1X, PLLP, PTCH1, CR2, EDNRB, FAM13C, KCMF1, TDRD7, UFM1, MSX1, TNNI3, GLS2, FGF2, RCAN1, ZFP36L2, SH3PXD2B, TMEM38B, PSAT1, ZIC2, KIAA1586, MND1, RBM41, NFIB, TTLL7, RFTN1, FBLN1, ZNF618, SLC43A1, NRIP3, CYP2U1, PRKCQ, ANK2, STX3, DAB1, NGFR, WASHC4, OSTM1, NR4A2, ELK3, CSGALNACT2, MAP7D2, TP53I3, UHRF1, IL6ST, IL17RD, ACSS2, CYP11A1, CDC50B, CYRIA, SYTL2, TXNDC15, MINDY2, CLCN4, GEM, RGS4, RAB35, HTR2C, GAL, DNAJC3, EPHA7, SOX2, CEP128, TMEM132B, PTPN14, RECK, CAPN6, ABCC4, RFX3, PAMR1, SYTL4, HOXD4, PSMB9, ZMYND11, FADS3, SPINK2, TRHDE, PLA2G4A, CEBPB, GOPC, CPEB3, MIB1, AKAP12, ADA, ZNF681, LRIG1, NUP160, SLC1A5, SLC10A4, ZNF569, MBD2, PRICKLE1, ANO4, TMEM106B, RNF182, DIRAS3, FBXL14, MDM2, COL2A1, ARL10, LPAR6, PTPDC1, MRS2, PINK1, LGALS1, FSD1L, RHEBL1, CEP350, OVOL1, SELENOP, MT2A, CACNA1G, RIOK2, RRAGD, NLRC3, LRRC58, SFXN3, RUBCNL, STRN, SLC7A2, LNX1, EIF2AK4, NRXN3, CROT, POLRMT, TINCR, ZNF135, HS3ST3B1, ZBTB38, FABP7, ZNF92, SKIL, HTR3A, GAD1, PAK5, SLC35G1, ABCA5, FAM20C, SPTLC1, SYTL5, OGT, H2AC14, CYTL1, SGK1, MYO5B, LAMP5, GOLGA8A, CADM2, KLHL4, ZNF506, KRT37, ARHGAP26, PKN2, RPUSD3, ADAMTS17, GPR155, TGFBR3, SBSPON, TGFA, TMEM35A, VAMP8, ADRB1, USP51, IL12RB2, TBC1D32, ANK3, MTERF1, AMOTL1, SREK1, AKR1C1, SLC27A6, CHD9, TIMP4, CABP7, RBBP9, KLF5, BMAL1, NAPEPLD, TEX19, HDAC9, IRX2, ALCAM, DMKN, CBLN1, COL27A1, LTAP1, SLC1A2, DLG1, ERP44, CD276, MANEA
